Paper: PMC13741422
Gene lists read by software from the paper's tables and supplementary files (Rummagene). Names were converted to human gene symbols, whatever the organism studied; row order is not kept.

Column: 13046_2026_3809_MOESM1_ESM.xlsx-Sheet2-Sequence_of_primers_used_for_real-time_PCR
Genes (33): ACAA1 ACACA ACACB ACLY ACOT1 ACOT2 ACOX1 ACOX3 ACSL1 ACSL3 ACSL4 ACSL5 ACSL6 ANKRD54 CD36 ELOVL1 ELOVL2 ELOVL3 ELOVL5 ELOVL6 FABP1 FABP2 FABP3 FABP4 FABP5 FADS1 FADS2 FASN HADHA PLA2G4A PLA2G6 SCD SCD5
